Paper: PMC3459422 (part 7 of 8)
Source: Rummagene, which extracts columns of genes from supplementary tables. Genes are given as human symbols even where the study used another organism, and not in the table's order.

Column: gmb-35-3-693-suppl1.xls-genes_differential_expressed-Unnamed_109
Caption: derived from the same laboratory and donor animals of the same sex (Table 1). **Table S1 (Supplementary material)**
Genes (1515): DLC1, SOX17, OLIG2, ELAC1, L3MBTL1, MAB21L2, SENP2, RBBP4, ZNF141, ING3, ERG, WNT5A, SLC30A9, FAM13A, TGFBI, SFRP2, ARHGAP24, GREB1, BNIP2, ABHD12, GPM6B, TFPI, TJP3, KYNU, CMTM4, RIMKLB, IRAK1, EOMES, ASPM, SFRP1, TTC9, TFCP2, UQCC1, BMP7, RIOX2, ADGRB2, HERC4, FOXF1, RFTN2, NECAB1, AFG3L2, CREBRF, ZMYM2, CYRIA, LRATD2, ZSWIM7, SRSF1, UBE2T, NAV1, GTPBP8, VCAM1, GPM6A, RNF182, FAM124A, ELF3, IKBIP, DUSP4, FLVCR1, BHLHE40, PREX1, MMP2, CHODL, ZYG11A, CISD2, RIF1, SLFN12, TMEM43, COX6A1, IFITM1, ARL6, SLC4A8, COL3A1, SOX9, MAP3K9, NELFCD, CHIC1, MSANTD2, BEND5, AASS, NMI, RPUSD3, GARIN1B, DOK4, SYT1, SRY, HILPDA, FBXL16, EIF5A, FHOD3, CDV3, WNT8A, TNFRSF11A, ABCG1, CAV2, GLRX2, PLA2G3, SLC67A1, ZDHHC15, ADAM9, GRHL2, YAE1, DPPA3, TPM1, F2RL2, GON7, CNTNAP3, NRK, NPR1, CAB39L, FASN, LIX1L, PCYT1B, DEPDC7, SMPDL3A, CPED1, H4C11, MYOZ1, PNKD, HSD17B12, LRRC17, EMX2, CAVIN1, RGMB, ADAMTS19, SCG3, ECSCR, VWA5A, DACH1, VANGL1, PLOD2, RGS4, CYCS, PLXDC1, MET, TAF9B, ALOX5, S100A4, SLC10A4, LOX, BUB1, FOXA2, PRKAB1, NTM, CALB1, KLF4, RORB, TMEM187, STRA6, ZNF521, STXBP5L, KCTD12, TEX9, ZNF300, EIF2AK4, ID1, ANAPC7, PIGM, TCHP, MAN1C1, ARID5B, OLIG1, SQLE, LRIG2, SORBS2, ALDH1L2, EZR, FIP1L1, TENM2, EPPK1, BRINP3, GDF15, CCND2, HAS3, ANKRD10, TCEAL7, MAP3K20, HTATIP2, SLC6A15, SLC38A4, NCAPG, TMEM158, ARHGAP28, ZNF347, MLLT3, PNPLA4, H2AC6, P3H2, BAZ1A, TIMP4, GLTP, RASGRF2, DNAAF4, BEX5, RNASET2, LRRC23, FSCN1, CEP44, MPPED2, NPY, PIEZO2, NNMT, TAL2, ARLN, HHEX, MMD, HAND1, ITPR2, PURA, CNKSR2, THUMPD3, KLHL22, SELENOP, GJA5, FKBP1A, DLK1, LATS2, NTS, MEF2A, TSPYL4, ZNF124, SEPHS1, ST8SIA3, NCKAP5, P2RY1, NEXN, WDR5B, CACNA1B, HMCN1, TMC4, RAB11FIP4, DBP, ST8SIA4, CCDC80, ULK4, SERPINB9, NDRG1, SYT4, USP28, ZNF577, USP9X, KLHL28, PITPNC1, GPRASP3, PPP1R14C, PAK6, TPCN2, FLRT2, ANKLE1, FABP7, ID3, POLR2D, GASK1B, DST, TNFRSF10D, COL6A3, FAM227B, PNMA2, FRAS1, SMARCE1, STS, TRIM4, PDLIM1, TM4SF18, CXCR2, CCN2, ADGRG6, PDGFD, CXCL6, NID2, FAT3, E2F8, ESRP2, TNFAIP3, PRTFDC1, DZIP3, DOK5, MARVELD2, ZNF37A, COMMD7, IL17RD, CNIH3, PARP8, ZRSR2, RHOU, PKIA, TAC1, UGP2, NFE2L3, MYO10, NEFM, ASXL3, SCARA3, RUNDC3B, LHX2, DDX3Y, C11orf87, TYRP1, TUG1, MALSU1, LHX8, ZNF680, THSD7A, IGSF1, PDK1, GLT8D2, CPEB2, GABRA2, TGFBR3, ISCA1, CXCL2, LHFPL6, ANGPT2, CAVIN3, PATJ, PAIP1, CR1L, RTP1, MYLIP, ALDOA, SENP5, SHC3, ZSWIM5, HTR7, VGLL3, FGFR1OP2, CA3, XK, RBM26, MANEA, LUM, ANGPTL2, DIAPH2, NRP1, VSNL1, DKK4, NCOA5, SPX, ONECUT2, BIK, CA13, RGS13, SLC25A21, THBS1, LIPG, FADS2, PAAF1, CORO1A, ZNF449, OLIG3, LYRM2, IL6R, PEG10, KLF7, DISP1, CYP2S1, HOXA9, MMP24, PLAAT1, CFAP96, AMOTL1, NR3C1, NLRP7, CLCN4, PMAIP1, LRRN4, RXYLT1, CSMD2, PRDM14, EZH2, CARS1, EXD3, LTAP1, NTRK2, GRIA4, PKNOX2, ETNPPL, EIF1AY, ALG10B, ZFP42, SKAP2, IAH1, TOX2, MPC2, CD44, RAB33A, SNCA, MAN1A1, ITPRID2, B3GALNT1, MORF4L2, POU3F2, EFHC2, NGRN, LPL, ELAVL4, METTL3, ABHD12B, EYA1, LRRC41, GPR137C, DDIT4, CHRDL1, RECK, NFYA, GGH, HMGN5, ESYT2, TMEM178A, PROS1, ENDOD1, ATP6V0A4, ENC1, SLC7A8, ZFY, ZNF273, STAMBPL1, EN2, ERVH48-1, SLC13A3, RPP30, SLC22A23, NECTIN3, SLC35F5, CCNG2, RASD1, DPPA5, RPL31, CHAC2, CRYZ, CALHM6, HECTD2, MCHR1, TFAP2C, MAP6D1, JDP2, IDUA, PGGHG, TRPA1, TNC, ADGRG5, ZNF235, TYW3, SCARB2, DISC1, FAM89A, FADS1, EPHX3, AMER2, TSHZ3, PPP1R16B, DEPTOR, HDX, SHOX2, SOX8, SLC8A1, MCC, GLYATL1, PHTF2, PDZRN3, PDGFRA, NBEA, NPTX1, PCDH10, TIFA, KLK7, SLC24A3, SPATA17, ZNF83, PPP1R3B, INSR, ELK3, TRIB2, INHBA, FBN1, SP5, TLR4, TRIM36, ANKRD45, ANTXR2, ADAM19, IGFBP7, OBI1, CAPN7, ACKR3, SLC15A2, SAXO6, IGSF5, ELAVL2, HOXA10, BTBD17, NPIPB7, HPGD, BRI3BP, SAMD3, OXSM, FA2H, LDB2, FBXL17, ACSM3, IL17RB, ZNF846, SGO1, DHRS2, GGCX, MACROH2A1, TBX3, TNFRSF11B, EGR3, BGN, BLVRB, RNASE4, TES, ADM, FBXL20, RNF5, NLGN1, MLLT11, ELAPOR2, SNAI2, NCOA2, FUT9, PPCS, EID3, TJP2, AIM2, ATP2B1, NFASC, SULF1, CTHRC1, SHC2, FKBP7, TNFSF11, CXCL3, RPS21, LSM5, GYPC, LRFN5, DPYSL4, NETO2, TSC22D1, H2BC12, STK32C, PAM, CHGA, FBXO36, AK2, CRTAP, FAM162A, SLC68A1, SYCP2L, RTN1, UTY, STAG1, MESP1, NFKBIZ, SNAP91, MBNL2, GATA3, RGS10, FZD5, FMN2, GLMP, SYN3, UNC5C, LHX1, MTG2, PPP1R17, MIXL1, NACAD, TEF, ANKRD22, H2AC25, COL11A1, HIGD1A, REM2, KCNK12, PLBD1, SMAD9, B3GAT2, COA1, MORN2, ARHGAP23, FOXC1, PTPRO, BIRC5, HES4, TRPC4, POSTN, DSEL, HOXB3, SMARCA2, HMGCS1, ST7, GATA6, KANK3, RIPOR2, CBFA2T2, APCDD1, AFP, ARHGAP26, ATP1A2, ARK2C, PAH, LMAN1, MYO6, CHDH, ATXN7L1, SETBP1, GLUL, S100A14, STYX, B3GNT2, PAX6, FZD1, PKIB, ATF7IP2, CHN2, SOX1, STAU2, SPIB, SLC16A3, NAP1L1, SLC43A3, HDAC9, PDP1, SYNC, PLAT, EIF4G3, RIT2, BPNT2, ZMYND12, BMPER, PRPS1, CEP128, DPY19L1, SOCS3, SSTR2, EIF5, KIF21A, LYN, MDM2, CCN1, PIN4, RGS7BP, GABRB2, FGF2, IMMP1L, PARPBP, RND1, ITPR1, AKIRIN2, KCNV1, PWWP3B, CDH1, CBX5, TM4SF1, ADRA2A, DHCR24, ECEL1, ERLIN1, ZNF200, IFRD1, C2orf80, CCDC169, KLHL14, EPM2AIP1, STEAP1, DRC11, MTTP, SATB2, C6orf141, ACOT4, RHOH, CCDC3, QNG1, C3orf70, MCCC2, TMPRSS2, SPAG9, MBNL3, S100B, TXLNG, CLEC4G, TMEM182, MRS2, ASCL1, SLFN13, APOBEC3B, ZNF594, ZIC1, EPHB1, WDR72, FOXP2, NPAS3, CHGB, MN1, CLDN10, IFITM2, GSPT1, PLP1, NABP1, PRDM1, ERBB4, PICALM, FAM111A, TFRC, SLC25A16, RBM39, LUZP2, BAALC, ATP5IF1, GRAMD2B, NSUN7, USP18, GPR143, DNER, SMYD2, ZNF239, UVRAG, AQP3, RPL37, CTTNBP2, PRRG1, GADD45G, IDI1, TMEM97, SAT1, DHCR7, HLA-DPA1, TMEM266, FRMD4B, SCML1, AP1S3, NR1I2, TMEM64, PPP1R3C, MTNAP1, PPP3CA, TCF4, NIPAL1, RCSD1, SAP30, ECHDC2, PFKFB4, EMP3, TPD52L1, CDH11, PPP4R3B, MAP1B, IGFBP5, PAPSS2, FAIM, PIK3R1, MAP2, LIX1, DNAJC4, IFIH1, CHSY3, IGFBP2, CD300A, CPNE4, ACSBG1, COL1A2, TEK, SHANK2, MAF, MXI1, ANP32E, PGK1, NUP62CL, RAB6A, STON2, DIS3, USP3, LRRN3, SCD, FYN, PDE3B, ST6GAL1, TMEM100, C12orf60, PER3, CDKL2, XG, CRHBP, CLGN, TUBG2, NFIB, ZNF33B, RNLS, AKAP10, FOSL2, SLCO2A1, ZNF483, PAICS, METTL27, USP53, KDM5D, FEZF2, FAM13C, TMT1A, EPHX2, JPH4, NFIX, STIP1, MAMDC2, AEBP2, ZNF439, A2M, TRIM59, BCL2, CDKN1A, CAV1, SPAG4, CHM, DCTN5, TTC29, CIP2A, COL9A1, NDUFAF4, EEIG2, L1CAM, COL2A1, WTAP, SYNPO2, WIF1, MAGOHB, MEIOB, ZEB1, PHLDB2, ZC3HAV1L, PTGER4, MGAT4C, CTSZ, SLC2A1, TMEM163, WIPF3, EOGT, KCNT2, ADAMTS3, EFEMP1, KRT10, SLC45A4, C6orf62, PPFIA1, NLGN4X, CALCR, PIGH, TMEM54, DHX35, ZNF280D, HK2, UAP1L1, TNMD, ITM2A, PLAAT4, OCIAD2, AKAP14, THRB, PRKACB, REPS2, EGR1, LRRC55, IFITM3, AFF3, PIGW, ALPK3, OLFM3, CST1, ISM1, PDE4DIP, LIMCH1, ZNF547, SPAG16, MEIS2, AP1M2, SCLT1, TMEM255A, IFT81, API5, PKP3, CA12, DYDC2, CSRP1, CYTL1, APLF, IGFBP3, SCRG1, ABCD3, RRM2, SKP2, ZDHHC22, NRP2, LOXL2, ZHX1, SETMAR, BLVRA, ACSL4, ABCC4, PLA2G2A, KLF9, GBX2, AP3B2, ACOX2, DLL1, INPP5F, IGDCC3, TRIM5, M1AP, TTC3, CTSF, PGCKA1, TRIM9, CTPS2, SEC14L4, ZNF75D, CCNA1, NUP98, COBL, SHISA3, GRHL3, NOAZFP, PKNOX1, ACTA1, RIPOR1, CPVL, USP9Y, KCNQ5, ATP5F1C, LARP6, DPPA2, JAKMIP2, BCAT1, CPNE8, PRSS35, APLNR, AP5M1, AP1S2, PLAU, NR2F1, CNMD, RADX, TRAM2, CENPU, CLDN11, LDHD, CA5B, MRTFB, RNFT1, MED31, PPTC7, ANKRD37, GDAP1, TICRR, EDN1, TMEM74, EMP2, TRIM2, MYO5C, AIG1, APOA1, CYP51A1, HEY2, H2AC11, ATF7, KLK8, GRM3, NDNF, RETREG1, TCEA1, SLC29A2, WBP4, NFS1, HSD11B2, ACP2, AGBL5, TBC1D8, NLGN4Y, IKBKE, TENM4, PHC2, LPAR4, PRTG, DHFR, KATNBL1, STC1, CELF5, IFIT5, CAT, FZD10, ZNF436, RUNDC1, CTSK, ALPG, LAMP5, ETNK1, CCDC78, NEGR1, TMSB15A, NMRK1, CNGA1, SCD5, GYG2, SOAT1, TMEM45A, PLPP3, TLL2, SLC38A5, ALCAM, LRCH1, DCX, TXNIP, ZNF599, GIT2, TIPARP, GPR161, ANO4, FGFR3, LRRIQ3, ARRDC4, FGFBP3, SREBF1, RIN2, TRIM38, RBP1, FOXL2, STARD4, ZNF107, EIF2S3, CLDN1, PRKD1, DPEP3, PDE4B, DNAJA1, PSMD5, SLC39A4, MSX1, PCDHB5, APOLD1, CH25H, LEF1, CLP1, DCUN1D4, JRK, NEK3, PPARA, GNPTAB, POFUT4, VCAN, CDC50A, ULK2, CYP39A1, ATP10D, DCHS1, FBXW2, CYP26A1, CDC50B, GARIN5A, ADGRL4, NCAM1, LCORL, ME1, PIGL, EGLN1, FAAH, ZNF93, CADM1, SPSB2, PFKFB3, UTF1, ZNF638, KCNE3, MT1M, UBAP2L, GTF3C3, RNF128, CD52, ZNRF3, SPINK5, QPCT, MLLT10, FNIP1, BBS9, NAPEPLD, ZNF34, SP110, PTN, ACRBP, LSAMP, SAMSN1, SYT11, GLS2, PLA2G4C, FGF4, PROX1, CDK6, VCF2, BCLAF1, SEMG1, SLC16A1, MACROD1, HOPX, PPFIA4, GLUD1, SLC25A30, IFT70A, KLHL4, PLAAT3, TOB1, N4BP2L1, CDC23, COLEC12, IQGAP2, DGKA, GALNT4, STX16, PHF14, H2AJ, PCLAF, FAS, ACADSB, ADI1, ARC, CEP162, PLAGL1, PCSK1, TIMM10B, NOVA1, BDH2, SSBP1, LYRM7, NR1D2, AZI2, IFT22, RILPL1, GNG11, ADAMTS1, PLPP1, CXXC4, NIBAN1, CHRNA9, CFAP300, RABEP1, HMGCR, FILIP1L, SRSF10, SLIT2, MAN2A1, FGFR2, GRK5, NOL7, RAP1GDS1, FABP6, KISS1R, AKR1C3, LNPK, DSC2, FLRT3, SLC25A29, SLITRK5, CD36, C14orf132, SOX3, MOB3C, OPN3, PCDH8, ACTA2, PTX3, NEFL, LRCH3, GOSR2, TRPC6, RPS4Y1, MDFIC, SYTL2, DNAJC12, HNMT, CXCR4, ZNF248, DHFR2, PITHD1, CD109, TAGLN3, INTS11, SENP6, DDX5, MDM4, MRPL1, AMIGO2, ROR2, ATP6V0D2, CDH10, VTI1A, TNIK, FBXO9, NLRP12, ASTE1, FAM241A, PRODH, H2AC17, EDEM2, CXCL5, GNG7, GULP1, COG3, PSAT1, NRXN2, BCHE, SREK1IP1, HMMR, NRN1, SRSF11, NETO1, CRACD, ORC5, PTAR1, CALR, LGR5, MLKL, EMSY, DCLRE1C, WDHD1, DDIT4L, BHLHE41, KRI1, NODAL, ALDH1A3, ST8SIA1, ZNF251, DNMBP, ISL1, TP53BP1, OPTN, TANC1, CREM, P4HA1, PPID, ZNF562, LYPD6, ZNF785, ANO2, APOOL, LY75, SEMA3A, ASTN1, RMP64, GNG2, ARSD, SYTL5, ZEB2, LIFR, CPT1A, LGALS12, MFSD2A, TMED4, SEMA6A, VEPH1, GLCE, EIF4A2, UCMA, LMO3, IL6ST, LDLR, PIM1, CACNA2D2, SAMHD1, ZNF398, JAM2, MYCT1, ZDHHC21, SLC1A3, GALNT3, SPARCL1, NR6A1, SETDB2, AGAP4, TMEM132B, CD58, FBXW11, FOXG1, DAB2, CDK13, PLXNA2, GEN1, LETMD1, TBC1D8B, MRO, ELMO3, ZFHX2, RGS1, STMN3, DUSP10, ALKAL2, CTDSPL2, CCDC138, NXPH2, NAPRT, S100A6, SLC31A1, COL5A1, PTGR2, RTKN2, PTGR3, GNG4, TFDP2, UGGT2, SLC1A2, PAQR5, CEP85L, ANO1, SIX3, PTK2, HHIP, YAF2, RFX4, PDLIM3, LRIG3, PHF20L1, DIDO1, TNFAIP6, ROBO2, CHCHD2, WIPI1, WDR59, ATP8B3, ELOVL6, LRRC70, EFR3A, RPS6KA2, ERAP1, EGFLAM, NUFIP1, TFPI2, BNIP3, NR5A2, C17orf100, LMBR1, RNF145, UHRF1, ZNF385B, CXCL1, PIP4P2, EMP1, CYFIP2, FAM20A, PCDHB15, SOX15, NPPB, H1-2, RERE, ANP32A, PLAAT5, IRAK3, ZDBF2, KHDC1, TSHZ1, GRB10, FIGNL1, RABL6, TFAP2B, DUT, ABHD17B, GBE1, AMT, PTPN13, FN1, HS3ST3B1, PCED1B, NOL4, PABPC4L, SYNDIG1, INSIG1, KDM3A, STOM, MTR, SPATC1L, LEFTY2, DKK1, SFXN3, PHLDA2, COL14A1, NR4A2, SYCP1, IFI16, MCPH1, SMOX, PSME3, PTPRN2, CCDC82, ARX, OPRK1, CBLB, C19orf33, CDC42EP3, PIP5K1A, SLC35D3, PAQR6, HOXA1, KLF5, MAGEH1, ENY2, KANSL1L, CYB5B, TMEM170B, PHTF1, SRSF6, NDUFAF7, ACAT2, TMEM237, ARHGAP15, HLA-DQB1, ZNF33A, TRERF1, ABCC5, LDHA, SLC39A8, CALD1, CYP4X1, DHRS1, HOXB2, DCT, AHSP, FLI1, BCL2L11, GADD45B, ZNF658, CTSB, TCEAL2, MIB1, IGFLR1, CALCA, CENPN, LCK, RHOBTB3, CYLD, ALDH3A2, CTTN, ZNF605, GRPR, ARHGAP18, THOC2, LEFTY1, KCNG3, SCNN1G, MYSM1, PCDH7, EPHA3, FBN2, RGS5, CORO2B, GART, CALCB, KRT222, USP33, ECRG4, ORMDL1, NUP160, ZMAT3, AGPAT4, SLC12A1, NRIP1, TAFA4, MMAB, RNASEL, MEGF10, PEG3, GPC4, SOCS4, DIAPH3, TTC28, LIN7A, DUSP6, PMP22, TMEM39B, SP8, INSIG2, HS3ST1, SPATA18, RCBTB1, TRNT1, CHURC1, FOXD1, BRCC3, HSPB8, ZNF25, COL5A2, FRMD4A, SLC40A1, SCRN2, ERLIN2, PPIC, FGF8, CASTOR1, NOG, THEM4, MANEAL, ZNF814, MTHFD2L, HAPLN1, EEPD1, BICD1, BNC1, PLPPR5, CEP78, TMEM63A, MYO1B, GNAS, FAM111B, MICOS10, KCNN3, PRRX1, MACO1, HAS2, PNPO, RNF135

Column: gmb-35-3-693-suppl1.xls-genes_differential_expressed-Unnamed_114
Caption: derived from the same laboratory and donor animals of the same sex (Table 1). **Table S1 (Supplementary material)**
Genes (681): ATRX, KDELR1, PON3, ZNF718, GLYR1, FAM24B, PRKCB, PHLDA1, TRIM8, KLHDC3, NAPRT, RARG, TDRP, SPEN, OTUD4, MAZ, TRIB1, SNX14, U2AF1, NAA25, PSMD5, ST8SIA3, MYCN, SSTR1, DPP10, SLC26A2, CARF, HSPA1A, C14orf39, STRBP, BIRC5, MAP2, MAP3K14, ADGRV1, GADD45B, SSPN, RNASE4, LMO4, SFRP1, GPR87, LY6K, RESF1, VCPIP1, FHL1, TRIM58, FABP7, CPNE8, AKAP13, COL7A1, MKI67, TSPAN7, MIB2, NDRG1, GAP43, WASHC4, GLUL, TNRC6B, ADCY2, TRNP1, LLPH, VEZT, GSTT2, RAB2A, KLHL34, B3GLCT, AKT2, NTNG1, PDLIM5, TEX14, HEATR1, RBIS, TRIM37, HSD17B12, ST6GALNAC5, PDE4A, RBMS3, ZFP36L2, RBM15, IGSF5, FLRT2, HSPA4, SFN, YTHDC1, EMP3, FBXL20, SMC4, BHMT2, NNT, FAM20A, DDHD2, FOXH1, ERLIN2, NTN4, ERCC6L2, BIRC6, CHN2, ASPM, ALG10B, GALNT17, SQLE, VGF, GSTM4, ARF3, TIAM1, BMPR1B, APOA2, MIX23, LOX, RTP1, UBASH3B, SLC6A15, C6orf120, RGMB, SFXN3, QNG1, NFATC3, ZNF518B, GAS2L3, FKBP11, FOXD3, ZNF662, ZNF280D, RAD51C, RBM14, FREM2, FLT1, PCDHB10, ZNF286A, PCDH17, SLC16A14, TEP1, DZIP1, ATP2C1, HIF3A, GNAL, SLITRK4, ZNF208, FBN1, MED13L, DRAXIN, LGALS1, LMLN, GPAM, ZNF280B, KATNBL1, BGLAP, GREM1, CUZD1, FSCN1, INO80D, NPTX2, G3BP1, TMEM259, GLT1D1, STIP1, ELAVL1, TPM4, LDAH, IP6K2, FAT4, C12orf75, FOS, SGO2, PRRC2C, ARSK, PDE5A, ZNF678, STXBP6, CR1L, ARAP2, SPIB, NECTIN2, ICE2, FKBP4, CDK5RAP2, CCDC169, COMT, FRY, POLR2J2, THNSL2, UBN1, ZFYVE26, ARHGDIA, B4GALT6, PTPRE, CMPK2, STC2, SOX11, NPPB, NPTX1, PCDH8, RGS5, FAT3, ACTG2, XG, S100A6, MID2, RFPL3, HEATR5B, CANT1, BHLHE40, CNN1, RAD52, CNRIP1, HDDC2, TXNRD2, TFE3, CPSF6, RNF213, NLRP2, SERPINB3, RTN1, SOX15, SMC3, PLAGL1, TAGLN2, CTAGE4, HECTD1, EIF5A, CLDN6, PTPRR, CLCN4, TMEM144, DCAF16, SAMD4B, DOP1A, MED1, CFAP58, SRSF11, UHMK1, SZRD1, CRABP2, MAPK8IP1, THBS2, ARHGAP28, SRRT, STXBP5L, TSPYL5, TUBGCP5, AKT1S1, PXN, WNK1, TMT1A, LY75, CC2D2A, ADAMTS20, TRIM61, TMEM106B, CDC42BPA, PTPRO, CCT6B, ARHGEF7, RASEF, DCAF17, PTPRB, CARS1, MDM4, CAV2, RAB3B, TAS2R14, MGA, STAU2, NPY1R, ANKRD12, GARIN1B, PKIB, RHOH, FOXD1, CALCB, PDPK1, SH3BP2, FBP1, ABCG2, TWIST1, NCR3LG1, TNKS, ECPAS, PEX5L, AGAP3, JAKMIP2, XPNPEP3, NBEA, TOX3, DOCK8, WDR4, MBD5, PLSCR1, USF1, HGSNAT, NBPF3, CEP350, KIF1A, COX7A1, RTTN, ZNF496, RAB3IP, ACTA1, TLK1, SSBP3, TOX2, VPS13B, BPTF, NLRP7, NNMT, SYNJ1, SIX6, LRRIQ3, SLC39A4, TAFA5, TMEM67, DTNA, RANGAP1, ZNF506, IZUMO2, PRPF18, TP53, EIF2AK4, ZNF280C, ANXA4, ERGIC2, RADX, PDK1, COL12A1, GPC3, DYNC1H1, RBBP6, EBI3, ULK2, CIMAP1B, MAF, THAP5, RANBP2, LYRM7, MTA1, LPAR3, TIMP3, KCNT2, TGFB1, TMEM237, P2RY1, ACTA2, ZHX1, CYLD, SPMIP5, PCSK1, SCAF11, MXRA8, PRR14, CIT, HES1, ZKSCAN7, HECW2, OSBPL6, MYCBP2, BCL2L1, CREB5, TGS1, ZNF560, PLCB1, CAV1, ANKRD36B, PABPC5, ZNF667, CCDC110, VSNL1, ZNF677, BNC2, BBS9, SECISBP2L, GIPC2, CHM, PIK3R1, PAPPA, GPM6A, FGF1, DUSP23, NASP, TMEM37, RAP2B, AGAP4, SPATA17, MYH10, MAP1B, CXCL14, HFM1, CDKN1A, WLS, COL1A1, MYOF, ALKAL2, CALR, SEMA6A, IL32, CD109, MRPL43, SERPINB4, NUCB1, ELP5, EOLA1, TCERG1L, CNPY3, BTG2, CCDC125, FDXR, CIDEB, RBM39, ZNF829, FGD6, LHFPL6, MAGEH1, ATP11A, BCL2L10, DNER, AEBP2, HS2ST1, PCNX1, PTMS, NR1I2, PLEKHH2, CTSF, PLEKHA2, MFAP5, BEX5, LGALS8, PAK2, EEF1A2, BRWD3, TMEM132D, PRTG, CCDC88A, TM4SF18, ZNF257, ACAP1, PHF3, TCL1A, TACSTD2, TAF9B, TEAD2, UBALD1, DCHS1, JMJD1C, KLHL4, COQ8A, BTBD7, PHACTR2, PLA2G4C, NDUFV3, GDA, ROBO2, NGRN, ZNF264, THUMPD3, MED23, ZBTB45, NFYA, ATP7A, YWHAE, BOD1L1, CAT, GLIPR2, SCLY, DAGLB, MRGPRF, THRAP3, FOSL1, F2RL2, TCF3, RIF1, TPR, TMTC1, SKIL, NFYB, HMCN1, HERC2, PCBP2, WARS2, SDC2, CBR1, EFHB, PDLIM7, SSR3, MYO5B, CLIP1, CES1, SESTD1, ZNF124, AHCTF1, MYL9, IGF2BP2, TUSC1, CLASP1, MT1F, SMCHD1, PROS1, CHD4, RAB11B, KIF21A, FZD10, SOX3, CYB5R3, IRX2, CYTH2, ENPP4, MIB1, PTPRN2, BRD7, NIPSNAP1, KRAS, MAP3K2, DYRK2, NBPF10, NEK1, SLC41A2, FAS, ALX1, RIOK2, GLIPR1, AJUBA, MMP1, COTL1, ZC3H13, EP400, LTN1, ZYX, IGFBP7, VAMP2, FOXO4, LRBA, CAPRIN1, GDF15, TBC1D22B, NSMCE1, TTBK2, DPEP1, SAR1A, SNRPN, ACSM3, MEGF10, CRLF1, NFKB2, BICD1, NMRK2, STAMBP, KCNJ2, RTN2, MAP7D2, KMT2C, FBXO2, RC3H2, REPIN1, PLK2, SLC19A3, ZNF605, OCLN, ANXA3, ATF3, BAMBI, RMI2, DRC8, CCAR1, ALPL, KNL1, USP34, SLC29A1, MAP4, SLCO1A2, BCHE, SDCCAG8, ARHGAP35, TMEM47, NAPA, AKIRIN2, IGFBP6, AHI1, SON, ZNF462, PPFIBP1, CLU, HSPH1, PIWIL2, ZNF681, OSBPL8, SLC20A1, ALDH1A1, TCF4, PEA15, ISL2, BROX, TRIM4, ZNF610, HAUS6, CAVIN1, TDRD12, HELQ, BTN3A2, CYP2S1, EIPR1, PRSS23, SPAG9, SPTBN1, ZNF585A, GTPBP2, ZNF638, SLC44A5, SLC7A8, ECE2, GNG2, DNAJA4, ITPR2, IL11, TTC3, ASS1, WWTR1, FRAS1, ANKRD17, EXPH5, HSPA2, USP45, GSTA4, RGS20, API5, CDIN1, RBM6, PARVB, GABRB1, GJA4, TUBGCP2, EP300, ADGRE2, HERC1, GRB10, PKM, TCF15, PLAUR, CFLAR, PITX2, INHBA, ZNF248, INO80B, PLAU, HSF1, WDR1, TAP2, NFAT5, PDPR, TCEAL2, VWDE, ANXA1, SERPINE1, DTX3, ZNF236, CCN1, ZNF600, RHOB, TUBGCP4, CDK10, DYNC2H1, EMP1, CHCHD2, DNAJC15, PCSK9, IGSF11, DMXL2, EDN1, FKBP1A, IGF1R, PKP3, PPIL3, TRMT13, ZNF514, CTSK, HMGA1, VPS13C, DCAF12L1, CAND1, ERVH48-1, PCDHB16, LEPR, JUND, UTY, RSF1
